Paper: PMC10907849
Gene lists read by software from the paper's tables and supplementary files (Rummagene). Names were converted to human gene symbols, whatever the organism studied; row order is not kept.

Column: JCMM-28-e18156-s003.xlsx-Table_S3_co_pair4-Table_S4_co-expression_pairs_CP_genes_in_NASH_and_DN
Genes (41): ACE2, ADAMTS1, ADAMTS5, AK4, ANXA9, ATF3, CASP1, CCL2, CCNA2, CD24, CRISPLD2, CX3CR1, CXCR2, DAO, DOCK9, FILIP1L, FMO1, FOS, FOSB, FOXC1, GADD45B, GADD45G, GFRA1, GJA1, IL32, IL33R, LPAR1, MSR1, NFIL3, NNMT, NR4A3, PLSCR1, PPP1R3C, S100A9, SLC13A3, SLC5A12, TAGLN, TGFBR3, TLR7, WT1, ZFP36

Column: JCMM-28-e18156-s003.xlsx-Table_S3_co_pair4-Unnamed_1
Genes (38): AGRN, CD36, CD44, COL1A1, COL1A2, COL4A1, COL4A2, COL4A3, COL6A1, COL6A3, COL9A2, DAG1, FN1, HMMR, ITGA10, ITGA2, ITGA3, ITGA5, ITGA8, ITGB1, ITGB4, ITGB7, ITGB8, LAMA1, LAMA2, LAMA4, LAMB1, LAMC1, LAMC2, RELN, SDC1, SDC4, SPP1, SV2B, THBS1, THBS2, THBS3, VWF

Column: JCMM-28-e18156-s008.xlsx-Table_S4s5ENSEMBL_genelist_搜索互作-Table_S5_ECM-receptor_interaction_genes_and_cross-talk_genes
Genes (143): ACE2, ADAMTS1, ADAMTS5, AGRN, AK4, ANXA9, APOLD1, ATF3, CASP1, CCL2, CCNA2, CD24, CD36, CD44, CD47, CHAD, COL1A1, COL1A2, COL2A1, COL4A1, COL4A2, COL4A3, COL4A4, COL4A5, COL4A6, COL6A1, COL6A2, COL6A3, COL6A5, COL6A6, COL9A1, COL9A2, COL9A3, COMP, CRISPLD2, CX3CR1, CXCR2, DAG1, DAO, DMP1, DOCK9, DSPP, DUSP1, EGR1, EMP1, FILIP1L, FMO1, FN1, FOS, FOSB, FOXC1, FPR1, FRAS1, FREM1, FREM2, GADD45B, GADD45G, GFRA1, GJA1, GP1BA, GP1BB, GP5, GP6, GP9, HBB, HMMR, HSPG2, IBSP, IL32, IL33R, ITGA1, ITGA10, ITGA11, ITGA2, ITGA2B, ITGA3, ITGA4, ITGA5, ITGA6, ITGA7, ITGA8, ITGA9, ITGAV, ITGB1, ITGB3, ITGB4, ITGB5, ITGB6, ITGB7, ITGB8, JUN, JUNB, LAMA1, LAMA2, LAMA3, LAMA4, LAMA5, LAMB1, LAMB2, LAMB3, LAMB4, LAMC1, LAMC2, LAMC3, LPAR1, MSR1, NFIL3, NNMT, NPNT, NR4A2, NR4A3, PLSCR1, PPP1R3C, PTGS2, RELN, RGS2, S100A12, S100A8, S100A9, SDC1, SDC4, SLC13A3, SLC5A12, SPP1, SV2A, SV2B, SV2C, TAGLN, TGFBR3, THBS1, THBS2, THBS3, THBS4, TLR7, TNC, TNN, TNR, TNXB, VNN2, VTN, VWF, WT1, ZFP36

Column: JCMM-28-e18156-s009.xlsx-Table_S5_S6未经过筛选string_interact-Table_S6_Gens_of_all_PPI_networks_from_STRING_websites
Genes (799): ABCA1, ABCA2, ABHD2, ABL1, ABLIM2, ACAD9, ACAP1, ACE2, ACHE, ACTB, ACVRL1, ADAMTS13, ADAR, ADK, AFF1, AGER, AGL, AGO2, AGT, AGXT2, AHI1, AK4, AKAP9, AKT1, ALKBH1, AMER1, ANP32D, ANXA9, AOPEP, APBA2, AQP1, AR, ARHGDIA, ARID2, ARL4A, ARPC3, ARRB1, ASF1A, ASH1L, ASNS, ATAD2, ATF1, ATF2, ATF3, ATF4, ATF7, ATG12, ATOH1, ATP5PD, ATP6V0C, ATXN1, ATXN10, BAG1, BAG2, BATF, BATF2, BAX, BAZ2A, BBC3, BCL6, BCL9L, BCLAF1, BECN1, BIRC2, BLK, BLZF1, BMF, BMI1, BMP4, BMP6, BMPR2, BRCA1, BRF1, C1orf21, CACNA1A, CALR, CAMK1G, CAMLG, CAMP, CAMSAP1, CARD16, CARD8, CASP1, CASP3, CASP7, CBL, CBX4, CCDC47, CCKBR, CCL1, CCL11, CCL13, CCL14, CCL15, CCL2, CCL20, CCL21, CCL22, CCL24, CCL26, CCL4, CCL4L1, CCL8, CCNA2, CCND1, CCNQ, CCR1, CCR2, CCR3, CCR5, CD14, CD164, CD1E, CD36, CD40LG, CD44, CD47, CD68, CD9, CDC20, CDC73, CDCA2, CDH16, CDH3, CDH5, CDK1, CDK2, CDK4, CDK5R1, CDK6, CDK8, CDKN1A, CDKN1B, CDKN1C, CDKN3, CDT1, CEACAM1, CEACAM3, CEBPB, CEBPD, CGREF1, CHD1, CHERP, CHMP2B, CHRNA2, CITED4, CKMT1B, CKS1B, CLDN1, CLDN3, CLK4, CLPS, CLSPN, CMA1, CNBP, CNOT2, CNPY3, COL16A1, COL1A1, COL1A2, COL4A1, COL4A2, COL4A5, COLGALT2, COP1, COPS3, COPS5, COPZ2, CPNE6, CPSF6, CREB1, CREB3, CREB5, CREBBP, CREM, CRTAM, CRYGA, CRYM, CSF2, CSF3, CSPG4, CSTB, CTNNB1, CTRL, CUL1, CUL4B, CX3CL1, CX3CR1, CXCL1, CXCL3, CXCL5, CXCL6, CXCL8, CXCL9, CXCR1, CXCR2, CXCR4, CYP51A1, CYSLTR1, DAPK1, DCTN4, DDR1, DDX10, DDX5, DEGS1, DMRT1, DMTF1, DNAH5, DNAJC8, DNM1, DNMT3A, DNTTIP1, DOCK9, DOK1, DSPP, DUSP1, DVL2, DYNC1I1, DYRK2, E2F1, EBF1, EBF3, EED, EFCAB6, EGFR, EGR1, EGR2, EGR3, EHMT2, ELANE, ELAVL1, ELF1, ELF2, ELF3, ELK1, ELK4, ELN, ELOF1, EMC2, EN1, ENG, ENTR1, EP300, EPHB1, ERAP1, ERBB2, ERLIN1, ESR1, ESRRA, ESRRB, ESRRG, ETF1, ETNK2, ETS2, ETV1, ETV3, ETV5, ETV7, EVL, EXOSC10, EZH2, FAH, FAS, FASLG, FHL2, FKBP5, FN1, FNBP1L, FOLH1, FOS, FOSB, FOSL2, FOXA1, FOXA3, FOXC1, FOXF2, FRAS1, FREM1, FREM2, FUT1, FXR1, GABPA, GADD45B, GADD45G, GATA3, GATA4, GBA2, GBP2, GCLC, GCLM, GDAP1, GDF5, GGPS1, GLI2, GLIS2, GLUL, GLYCTK, GMNN, GMPS, GNG5, GOLPH3L, GP1BA, GP1BB, GP5, GPN3, GPR63, GPRASP1, GRB2, GSDMB, GSTA3, GTF3A, GTPBP4, GUK1, GULP1, GYS1, GZMB, H4C6, HADHA, HAX1, HBB, HBP1, HDAC1, HDAC2, HDAC4, HDAC9, HERC5, HHEX, HIF1A, HK1, HLX, HMGCS1, HMMR, HNF1A, HNF4A, HNRNPD, HNRNPK, HOXA2, HOXA9, HOXB4, HSD17B2, HSD17B4, HSF4, HSPD1, HTN3, HYAL2, IDS, IFI16, IFITM2, IFNA5, IFNB1, IFNG, IFNGR1, IFNL1, IFT57, IGSF8, IL11, IL13, IL15, IL17B, IL18, IL18R1, IL1A, IL1B, IL1R1, IL1RN, IL2, IL20, IL23A, IL25, IL27, IL31, IL32, IL33, IL33R, IL37, IL4, IL6ST, IL7R, ILF3, IMPDH2, ING2, INPP5B, IQGAP1, IRAK3, IRAK4, IRF1, IRF2, ISG15, ISL2, ITGA1, ITGA10, ITGA11, ITGA2, ITGA2B, ITGA3, ITGA4, ITGA5, ITGA7, ITGA9, ITGAD, ITGAV, ITGAX, ITGB1, ITGB3, ITGB4, ITGB5, ITGB6, ITGB7, ITGB8, ITPK1, JDP2, JUN, JUNB, JUND, JUP, KANK2, KAT2B, KATNA1, KCNK2, KCNK3, KDM3A, KDM4A, KDSR, KHSRP, KIF15, KIF20A, KIF2C, KIF5C, KIR2DL3, KIR2DL4, KISS1R, KITLG, KLF10, KLF11, KLF12, KLF2, KLF3, KLF4, KLF5, KLF6, KRT85, L3MBTL1, LAMA1, LAMA5, LAMB1, LAMB3, LAMC1, LASP1, LDOC1, LEF1, LGALS1, LGALS3, LGALS3BP, LGALS9, LHX4, LIG1, LIMK1, LONP1, LPAR3, LPXN, LRP2, LY96, LYL1, MAFB, MAGI2, MAP2K1, MAP2K2, MAP2K5, MAP4, MAP7, MAPK1, MAPK10, MAPK11, MAPK14, MAPK3, MAPK8, MAPK9, MAVS, MAX, MAZ, MBD1, MCHR1, MCM6, MCM7, MDM2, MED14, MED17, MED6, MEF2D, MEFV, METAP2, MIDEAS, MIIP, MLLT10, MLLT11, MMP1, MMP13, MMP20, MMP9, MMUT, MOAP1, MRPL58, MRTFA, MSC, MSR1, MTA3, MTAP, MVP, MYADM, MYB, MYC, MYD88, MYF6, MYLIP, MYOC, NAB1, NAB2, NASP, NCF2, NDRG1, NDUFB9, NFATC1, NFATC2, NFE2L2, NFIA, NFIB, NFIC, NFIL3, NFIX, NFKB1, NFKBIA, NFYA, NHERF1, NIPSNAP1, NLRC4, NLRP10, NLRP2, NLRP7, NME1, NME1-NME2, NOD2, NOLC1, NOS1, NOS2, NOSIP, NOX4, NPBWR1, NPM1, NR1D2, NR1H4, NR1I2, NR2C2, NR2F1, NR2F2, NR3C1, NR4A1, NR4A2, NR4A3, NR5A1, NR5A2, NT5E, NUP133, OPN4, OR2W1, ORC1, OSM, P3H2, PAF1, PAK1, PAK6, PAX6, PBX2, PBX4, PCM1, PCYT1A, PDCD6, PDE6B, PDSS1, PENK, PER2, PGC, PGM2, PHIP, PIP4K2A, PITX3, PKMYT1, PKNOX1, PLA2G4A, PLA2G4C, PLAG1, PLAGL1, PLAUR, PLEKHG2, PLK3, PLSCR1, PNRC1, POLR2A, POLR2F, POLR3E, POU4F1, POU5F1, PPARD, PPARG, PPBP, PPIH, PPIL2, PPP1R15A, PPP1R35, PPP2CA, PPP2R1A, PRDM1, PRKACA, PRKCSH, PRKDC, PRKX, PRTN3, PSD3, PSG1, PSG4, PSG9, PSMD1, PSMD2, PTGS2, PTK2, PTP4A1, PTPN13, PTPN18, PTPN6, PTPRN2, PTPRO, PURA, PXN, PYCARD, QRICH1, RAB40A, RAC1, RAC2, RAD21, RARA, RARB, RARG, RB1, RBM15, RECQL, REL, RELA, RELN, REST, RFX2, RFX5, RFXANK, RGS11, RGS14, RGS17, RGS2, RGS3, RIF1, RIGI, RIPK2, RNF139, RNF168, ROCK1, RORA, RORC, RTF1, RUNDC3B, RXRA, RXRG, S100A9, SARNP, SATB2, SDC1, SELE, SELP, SENP1, SFXN3, SGCD, SHC1, SIRPA, SIRT1, SKP1, SKP2, SLC11A1, SLC24A1, SLC3A2, SLC6A6, SLC8A1, SMAD1, SMAD2, SMAD3, SMAD4, SMAD7, SMARCA4, SMARCB1, SMARCC1, SMPD1, SNAI1, SNRNP27, SOCS1, SOD1, SOX11, SOX5, SP1, SPARC, SPI1, SPOCD1, SPP1, SPTAN1, SQSTM1, SRF, SRPK1, SRRT, SRSF1, SS18, SSB, SSRP1, STAT1, STAT2, STAT3, STAT6, STC1, STX3, STXBP3, SUMO1, SUPT16H, SV2A, SYK, TAF11, TAF4, TAF6, TAF7, TAGLN, TBK1, TBP, TBX2, TBX20, TBX21, TBXA2R, TCERG1, TCF12, TCF3, TCF4, TCF7, TCF7L2, TCL1A, TFAP2A, TFAP2B, TFAP2C, TFAP2E, TFG, TGFB1, TGFBR2, TGFBR3, THBS1, THRB, TIA1, TIAL1, TIMP2, TIRAP, TLE1, TLE4, TLN1, TLR2, TLR4, TLR6, TLR7, TLR8, TMTC3, TNFSF10, TNFSF12, TNFSF13, TNIP1, TNP2, TOP1, TP53, TPT1, TRIP6, TRPV5, TSC2, TWIST1, U2AF2, UBE4B, UBN1, UBP1, UTP4, VAMP2, VAV1, VCAN, VCP, VDR, VEGFA, WNT1, YAP1, YJU2, YTHDC2, YWHAG, YWHAH, ZBTB7A, ZNF207

Column: JCMM-28-e18156-s009.xlsx-Table_S5_S6未经过筛选string_interact-Unnamed_1
Genes (804): ACHE, ACTB, AFF1, AGER, AGO2, AGT, AHI1, AK4, AKT1, ALKBH1, ANP32D, AOPEP, AQP1, AR, ARHGDIA, ARID2, ARPC3, ARRB1, ASF1A, ASH1L, ATAD2, ATF2, ATF3, ATF4, ATF7, ATG12, ATP5PD, ATP6V0C, ATXN1, ATXN10, BAG1, BAG2, BATF, BATF2, BAX, BAZ2A, BBC3, BCL6, BECN1, BIRC2, BLK, BMF, BMI1, BMP4, BMP6, BMPR2, BRCA1, CACNA1A, CALR, CAMK1G, CAMP, CAMSAP1, CARD8, CASP1, CASP3, CASP7, CBL, CBX4, CCDC28B, CCL11, CCL15, CCL2, CCL20, CCL21, CCL22, CCL24, CCL26, CCL4, CCL4L1, CCL8, CCNA2, CCND1, CCNQ, CCR1, CCR2, CCR3, CCR5, CD14, CD1E, CD36, CD40LG, CD44, CD47, CD68, CD9, CDC20, CDC73, CDCA2, CDH3, CDH5, CDK1, CDK2, CDK4, CDK5R1, CDK6, CDK8, CDKN1A, CDKN1B, CDKN1C, CDKN3, CDT1, CEACAM1, CEBPB, CEBPD, CHD1, CHERP, CHRNA2, CITED4, CKS1B, CLDN1, CLDN3, CLK4, CLSPN, CMA1, CNBP, CNOT2, COL1A1, COL1A2, COL4A1, COL4A2, COL4A5, COLGALT2, COP1, COPS3, COPS5, COPZ2, CPSF6, CREB1, CREB3, CREB5, CREBBP, CREM, CRTAM, CSF2, CSF3, CSPG4, CTNNB1, CTRL, CUL1, CUL4B, CX3CL1, CX3CR1, CXCL1, CXCL3, CXCL5, CXCL6, CXCL8, CXCL9, CXCR1, CXCR2, CXCR4, CYP51A1, CYSLTR1, DAPK1, DCTN4, DDR1, DDX10, DDX5, DEGS1, DMRT1, DMTF1, DNAH5, DNAJC8, DNM1, DNMT3A, DNTTIP1, DOK1, DSPP, DUSP1, DVL2, DYNC1I1, E2F1, EBF1, EBF3, EED, EFCAB6, EGFR, EGR1, EGR2, EGR3, EHMT2, ELANE, ELAVL1, ELF1, ELF2, ELF3, ELK1, ELK4, ELN, EN1, ENG, ENTR1, EP300, EPHB1, ERAP1, ERBB2, ERLIN1, ESR1, ESRRA, ESRRB, ESRRG, ETF1, ETS2, ETV1, ETV3, ETV5, EVL, EXOSC10, EZH2, FAH, FAS, FASLG, FHL2, FKBP5, FN1, FNBP1L, FOLH1, FOS, FOSB, FOSL2, FOXA1, FOXA3, FOXC1, FOXF2, FRAS1, FREM1, FREM2, FUT1, FXR1, GABPA, GADD45B, GADD45G, GATA3, GATA4, GBA2, GBP2, GCLC, GCLM, GDAP1, GDF5, GGPS1, GLI2, GLIS2, GLUL, GLYCTK, GMNN, GMPS, GNG5, GP1BA, GP1BB, GP5, GPR63, GPRASP1, GRB2, GSDMB, GSTA3, GTF3A, GTPBP4, GUK1, GULP1, GYS1, GZMB, H4C6, HADHA, HAX1, HBB, HBP1, HDAC1, HDAC2, HDAC4, HDAC9, HERC5, HHEX, HIF1A, HK1, HLX, HMGCS1, HMMR, HNF1A, HNF4A, HNRNPD, HNRNPK, HOXA2, HOXA9, HOXB4, HSD17B2, HSD17B4, HSF4, HSPD1, HTN3, HYAL2, IFI16, IFITM2, IFNA5, IFNB1, IFNG, IFNGR1, IFNL1, IFT57, IGSF8, IL11, IL13, IL15, IL17B, IL18, IL18R1, IL1A, IL1B, IL1R1, IL1RN, IL2, IL20, IL23A, IL25, IL27, IL31, IL32, IL33, IL33R, IL37, IL4, IL6ST, IL7R, ILF3, IMPDH2, ING2, INPP5B, IQGAP1, IRAK3, IRAK4, IRF1, IRF2, ISG15, ISL2, ITGA1, ITGA10, ITGA11, ITGA2, ITGA2B, ITGA3, ITGA4, ITGA5, ITGA7, ITGA9, ITGAD, ITGAV, ITGAX, ITGB1, ITGB3, ITGB4, ITGB5, ITGB6, ITGB7, ITGB8, ITPK1, IVNS1ABP, JDP2, JUN, JUNB, JUND, JUP, KANK2, KAT2B, KATNA1, KCNK3, KDM3A, KDM4A, KDSR, KHSRP, KIF15, KIF20A, KIF2C, KIF5C, KIR2DL3, KIR2DL4, KISS1R, KITLG, KLF10, KLF11, KLF12, KLF2, KLF3, KLF4, KLF5, KLF6, KRTAP12-1, L3MBTL1, LAMA1, LAMA5, LAMB1, LAMB3, LAMC1, LASP1, LEF1, LGALS1, LGALS3, LGALS3BP, LGALS9, LHX4, LIG1, LIMK1, LONP1, LPAR3, LPXN, LRP2, LY96, LYL1, MAFB, MAGEB2, MAGI2, MAP2K1, MAP2K2, MAP2K5, MAP4, MAP7, MAPK1, MAPK10, MAPK11, MAPK14, MAPK3, MAPK8, MAPK9, MAVS, MAX, MAZ, MBD1, MCM6, MCM7, MDM2, MED14, MED17, MED6, MEF2D, MEFV, METAP2, MIDEAS, MIIP, MLLT10, MLLT11, MMP1, MMP13, MMP20, MMP9, MMUT, MOAP1, MRPL58, MRPS30, MRTFA, MSC, MSR1, MTA3, MTAP, MVP, MYB, MYC, MYD88, MYF6, MYLIP, MYOC, NAB1, NAB2, NASP, NCF2, NDRG1, NDUFB9, NFATC1, NFATC2, NFE2L2, NFIA, NFIB, NFIC, NFIL3, NFIX, NFKB1, NFKBIA, NFYA, NHERF1, NLRC4, NLRP10, NLRP2, NLRP7, NME1, NME1-NME2, NOD2, NOLC1, NOS1, NOS2, NOSIP, NOX4, NPM1, NQO2, NR1D2, NR1H4, NR1I2, NR2C2, NR2F1, NR2F2, NR2F6, NR3C1, NR4A1, NR4A2, NR4A3, NR5A1, NR5A2, NT5E, NUP133, OPN4, OR2W1, ORC1, OSM, P3H2, PAF1, PAK1, PAK6, PANX3, PAX6, PBX2, PBX4, PCM1, PCYT1A, PDCD6, PDE6B, PDSS1, PENK, PER2, PGC, PGM2, PHIP, PHRF1, PID1, PINX1, PIP4K2A, PITX3, PKMYT1, PKNOX1, PLA2G4A, PLA2G4C, PLAG1, PLAGL1, PLAGL2, PLAUR, PLK3, PLSCR1, PNMA1, PNRC1, POLR2A, POLR2F, POLR3E, POP1, POU4F1, POU5F1, PPARD, PPARG, PPBP, PPIH, PPIL2, PPP1R15A, PPP2CA, PPP2R1A, PRCP, PRDM1, PRKACA, PRKCSH, PRKDC, PRKX, PRTN3, PSG4, PSG9, PSMD1, PSMD2, PTGS2, PTK2, PTP4A1, PTPN13, PTPN18, PTPN6, PTPRCAP, PTPRN2, PTPRO, PURA, PXN, PYCARD, QRICH1, RAB40A, RABGAP1, RAC1, RAC2, RAD21, RAPGEF6, RARA, RARB, RARG, RB1, RBM15, RECQL, REL, RELA, RELN, RELT, REST, RFX2, RFX5, RFXANK, RGS14, RGS17, RGS2, RGS3, RHAG, RIF1, RIGI, RIPK2, RNF139, RNF168, ROCK1, RORA, RORC, RRAS2, RTF1, RTN2, RUNDC3B, RXRA, RXRG, S100A9, SARNP, SATB2, SCAPER, SDC1, SEBOX, SELE, SELP, SENP1, SFXN3, SGCD, SHC1, SIRPA, SIRT1, SKP1, SKP2, SLAMF7, SLC11A1, SLC18A1, SLC24A1, SLC25A25, SLC3A2, SLC7A6, SLC8A1, SLN, SLPI, SMAD1, SMAD2, SMAD3, SMAD4, SMAD7, SMARCA4, SMARCB1, SMARCC1, SMPD1, SNAI1, SNRNP27, SNTA1, SNX25, SOCS1, SOD1, SORD, SOX11, SOX14, SOX18, SOX5, SP1, SP4, SPARC, SPI1, SPOCD1, SPP1, SPTAN1, SQSTM1, SRF, SRPK1, SRRT, SRSF1, SS18, SSB, SSRP1, SSX2IP, STAP1, STARD13, STAT1, STAT2, STAT3, STAT6, STC1, STX3, STXBP3, SUMO1, SUPT16H, SV2A, SYK, TAF11, TAF4, TAF6, TAF7, TAGLN, TBC1D2, TBCA, TBK1, TBP, TBX2, TBX20, TBX21, TBXA2R, TCERG1, TCF12, TCF3, TCF4, TCF7, TCF7L2, TCL1A, TFAP2A, TFAP2B, TFAP2C, TFAP2E, TFG, TGFB1, TGFBR2, TGFBR3, THBS1, THRB, TIA1, TIAL1, TIMMDC1, TIMP2, TIRAP, TLE1, TLE4, TLN1, TLR2, TLR4, TLR6, TLR7, TLR8, TM9SF2, TMEM98, TNFSF10, TNFSF12, TNFSF13, TNFSF8, TNIP1, TNP2, TOMM22, TOP1, TP53, TP53I3, TPT1, TRAF6, TRAPPC9, TRIM39, TRIM45, TRIP6, TRPV5, TSC2, TTLL3, TWIST1, U2AF2, UBE4B, UBN1, UBP1, USP6NL, VAMP2, VASP, VAV1, VCAN, VCP, VDR, VEGFA, VPS35, VWF, WNT1, WT1, YAP1, YTHDC2, YTHDF2, YWHAG, YWHAH, YY1, ZBTB10, ZBTB7A, ZBTB7B, ZC3H18, ZCWPW1, ZDHHC13, ZDHHC7, ZDHHC9, ZFP36, ZIC1, ZIC3, ZNF146, ZNF207, ZNF281, ZNF345, ZNF410, ZNF644, ZNF711, ZNF74, ZNF740

Column: JCMM-28-e18156-s007.xlsx-Table_S6_fig7result_04_copy-Table_S7_CP_genes_in_NASH_and_DN
Genes (17): ACE2, AK4, ATF3, CCL2, CCNA2, DOCK9, FOS, FOSB, FOXC1, GADD45B, GADD45G, MSR1, NFIL3, NR4A3, TAGLN, TGFBR3, WT1

Column: JCMM-28-e18156-s007.xlsx-Table_S6_fig7result_04_copy-Unnamed_1
Genes (24): CD36, CD44, COL1A1, COL1A2, COL4A1, COL4A2, FN1, HMMR, ITGA10, ITGA2, ITGA3, ITGA5, ITGB1, ITGB4, ITGB7, ITGB8, LAMA1, LAMB1, LAMC1, RELN, SDC1, SPP1, THBS1, VWF

Column: JCMM-28-e18156-s004.xlsx-Table_S7_afterrockey_copy-Table_S8_Nineteen_key_CP_genes
Genes (19): ATF3, CCNA2, COL1A1, COL1A2, DOCK9, FOS, FOSB, FOXC1, GADD45B, GADD45G, HMMR, ITGA3, ITGB7, MSR1, NFIL3, NR4A3, SPP1, TGFBR3, WT1
